Paper: PMC3656865
Gene lists read by software from the paper's tables and supplementary files (Rummagene). Names were converted to human gene symbols, whatever the organism studied; row order is not kept.

Column: pone.0063182.pdf-2-Gene_symbol
Genes (31): GBP1, OAS3, MX1, IFIT1, OAS1, BEX3, XAF1, CD36, IFIH1, MMD, VSIG4, COL9A2, MT2A, PSMB9, HERC5, MS4A4A, IFIT3, CCR3, TNFSF10, OASL, DEFA4, OAS2, H3C10, IFIT5, DEFA3, IRF7, PLSCR1, ADGRE1, CLC, DEFA1, CCR1
